Paper: PMC12415442
Gene lists read by software from the paper's tables and supplementary files (Rummagene). Names were converted to human gene symbols, whatever the organism studied; row order is not kept.

Column: MCO2-6-e70380-s001.pdf-20-G2
Genes (5): BAG6 C6orf47 PRB3 RENBP ZNF77
